Paper: PMC4647092
Gene lists read by software from the paper's tables and supplementary files (Rummagene). Names were converted to human gene symbols, whatever the organism studied; row order is not kept.

Column: ajas-28-11-1537.nxml--Candidate_genes
Caption: candidate genes were identified nearby the significant SNPs for meat and carcass quality traits (**Table 3**)  Lists of functional candidate genes that are located near the significant SNPs for carcass quality traitsPRKCASMN1MX1MX2SLC24A5
Genes (5): PRKCA, MX2, SMN1, SLC24A5, MX1
